Paper: PMC5801776
Source: Rummagene, which extracts columns of genes from supplementary tables. Genes are given as human symbols even where the study used another organism, and not in the table's order.

Column: 12864_2018_4509_MOESM5_ESM.docx-0-Active_Genes
Caption: differentially methylated regions and the associated 33 genes can be found in Additional file **5**  List of differentially methylated regions with associated actively transcribed regions. (DOCX 18 kb)
Genes (24): AASS, ADAMTS12, ADAMTSL1, ALG5, EXOSC8, FRMD3, LRG1, MAB21L1, NBEA, PCOLCE2, PCTP, PDXK, PLCB4, PLCL2, PLIN4, PLIN5, RAB18, RAPGEF5, SERBP1, SLC9A9, SULT1B1, SUPT20H, TBC1D19, TBC1D5

Column: 12864_2018_4509_MOESM3_ESM.xlsx-binding_site_list-Unnamed_11
Caption: LD samples from the two maternal diet groups (Hay vs. Corn). Among these DMRs, **3**  List of Differentially methylated regions between hay and corn fetuses. (XLSX 17 kb)
Genes (20): AASS, ADAMTS12, ADAMTSL1, ALG5, FRMD3, GYG2, LPAR3, MEGF11, NBEA, PCOLCE2, PLCB4, PLIN4, PLIN5, RAPGEF5, SERBP1, SLC9A9, ST8SIA1, TBC1D19, TBC1D5, XG
